Paper: PMC12346516
Gene lists read by software from the paper's tables and supplementary files (Rummagene). Names were converted to human gene symbols, whatever the organism studied; row order is not kept.

Column: ijms-26-07085.nxml-Table_3-Gene
Genes (8): CAMP, DEFB4A, CYP24A1, GAPDH, IVL, FLG, CLDN1, VDR
